Paper: PMC11861568
Gene lists read by software from the paper's tables and supplementary files (Rummagene). Names were converted to human gene symbols, whatever the organism studied; row order is not kept.

Column: mmc4.xlsx-Sheet1-SEPT2
Genes (5): SEPTIN10, SEPTIN4, SEPTIN3, SEPTIN7, SEPTIN9
